Paper: PMC10862482 (part 3 of 4)
Gene lists read by software from the paper's tables and supplementary files (Rummagene). Names were converted to human gene symbols, whatever the organism studied; row order is not kept.

Column: Table_1.xlsx-Supplementary_Table_4-Supplementary_Table_5_The_significant_overlapped_genes_shared_between_COVID-19_and_obesity
Genes (1707): A3GALT2, AARS1, ABCB6, ABCE1, ABCG2, ABHD12, ABHD17A, ABHD17C, ABI2, ABT1, ABTB2, ACAP2, ACMSD, ACP1, ACP2, ACSF3, ACSL6, ACVR2B, ADAM10, ADAM15, ADAMTS13, ADARB1, ADCY3, ADCY5, ADCY6, ADCY9, ADGRB2, ADGRB3, ADGRL2, ADK, ADORA2B, ADPGK, ADSL, AGAP1, AGBL2, AGBL4, AK5, AKAP6, AKR1A1, AKT3, ALDOA, ALKAL2, ALKBH3, ALPK1, AMBRA1, AMHR2, AMIGO2, AMIGO3, AMN, AMPD2, AMT, ANAPC4, ANGPTL7, ANKDD1B, ANKLE2, ANKRD13B, ANKRD26, ANKRD28, ANKRD29, ANKRD31, ANKRD54, ANKRD6, ANKS1A, ANKS1B, ANKS6, ANKZF1, ANTXR2, AP1S1, AP3B1, AP3M1, APC, APEH, API5, APOBEC2, APOBR, APOC1, APOE, ARAP1, ARFGAP2, ARFGEF2, ARG1, ARHGAP1, ARHGAP15, ARHGAP19, ARHGAP27, ARHGDIG, ARHGEF2, ARHGEF26, ARHGEF28, ARHGEF7, ARL13B, ARL14EP, ARL17B, ARL3, ARL8A, ARPC1A, ARPC1B, ARPC3, ARPP21, AS3MT, ASB16, ASCC3, ASIC2, ASPHD1, ASTN2, ASXL3, ATG13, ATG9A, ATP13A2, ATP1A3, ATP2A1, ATP2A2, ATP5MC1, ATP5MF, ATP5MF-PTCD1, ATP5PO, ATP6V1E2, ATP8B3, ATXN2L, ATXN7L2, ATXN7L3, AUTS2, AVL9, AXIN1, B3GNT4, BACE2, BAD, BAG5, BAIAP2, BAK1, BANK1, BBS2, BBS4, BBX, BCDIN3D, BCKDK, BCL11A, BCL11B, BCL2, BCL2L13, BCL7A, BCL7C, BCS1L, BDNF, BEND5, BEND6, BLK, BLTP3A, BMAL1, BMP8A, BMPR1B, BNC2, BNIPL, BOLL, BORCS7, BPTF, BRINP3, BRWD1, BSN, BTBD2, BTBD7, BTBD9, BTD, BTN2A1, BTN2A2, BTN3A1, BTN3A2, BTN3A3, BTRC, BUD31, BYSL, C11orf96, C12orf42, C17orf107, C17orf58, C19orf73, C1QTNF4, C1orf146, C1orf56, C3orf18, C3orf38, C8orf74, CACFD1, CACNA1C, CACNA1D, CACNB3, CACYBP, CADM1, CADM2, CADPS, CADPS2, CALB2, CALCOCO2, CALCR, CALML6, CALN1, CAMKK2, CAMKMT, CAMKV, CAMTA1, CAMTA2, CARF, CAST, CAT, CATSPERZ, CBX1, CBX4, CBX5, CCDC17, CCDC171, CCDC188, CCDC34, CCDC47, CCDC57, CCDC68, CCDC85B, CCDC92, CCK, CCND1, CCND3, CCNE1, CCNH, CCNL1, CCNT2, CCR1, CCR2, CCR3, CCR5, CCR9, CCRL2, CCSER1, CD151, CD19, CD2BP2, CDC25C, CDC42SE1, CDC42SE2, CDH13, CDH15, CDH22, CDH7, CDHR4, CDIPT, CDK2, CDKAL1, CELA2B, CELF1, CEND1, CENPE, CENPO, CEP120, CEP170, CEP97, CERT1, CFAP74, CGGBP1, CHADL, CHAF1A, CHDH, CHFR, CHID1, CHMP3, CHP2, CHRNE, CHST10, CIART, CILP2, CIP2A, CISD2, CISH, CKAP5, CKB, CKMT1A, CKMT1B, CLDN11, CLDN23, CLIP1, CLN3, CLVS1, CMIP, CMTR2, CNGB3, CNIH2, CNNM2, CNOT9, CNPY4, CNTNAP2, COA8, COBLL1, COL16A1, COMMD10, COPZ2, COQ10B, COQ4, CORO1A, CORO6, COX5A, COX8C, CPEB4, CPLX3, CPNE3, CPNE4, CPSF4, CPSF6, CRACR2B, CRB1, CRB2, CREBZF, CRHR1, CRIM1, CRIPT, CROCC, CRTAC1, CRTC1, CSDE1, CSE1L, CSF2, CSF3, CSH2, CSMD1, CSMD2, CSNK1G2, CSPG5, CSRNP3, CTBP2, CTDSP1, CTF1, CTNNA2, CTNNB1, CTSW, CWC27, CWH43, CXCR6, CXXC5, CYB561D1, CYBRD1, CYP17A1, CYP1A1, CYP20A1, CYP27A1, DAB1, DAG1, DAGLB, DCAF1, DCAF12, DCAF4, DCAF7, DCAKD, DCC, DCP1B, DCST1, DCST2, DCUN1D4, DDB2, DDC, DDN, DDX19A, DDX19B, DDX23, DDX27, DDX42, DEDD2, DEFB112, DEFB134, DEFB135, DEFB136, DENND1A, DERL2, DGKG, DGKI, DGKZ, DGLUCY, DHFR2, DHH, DHODH, DHX30, DHX33, DHX36, DIABLO, DIDO1, DIPK1A, DIS3L, DLG2, DMRTA2, DMXL2, DNAH10, DNAJB2, DNAJB4, DNAJC1, DNAJC11, DNAJC16, DNAJC19, DNAJC27, DNAJC4, DNALI1, DNASE1, DNASE2, DNER, DNM1, DNM2, DNMT3A, DOC2A, DOCK3, DPF3, DPH6, DPM3, DPP9, DPY19L1, DPYD, DPYSL4, DSCAM, DUSP26, DUSP6, DYNC1I2, DZIP3, EBF1, EBF2, ECE2, ECM1, EDNRB, EEF1A2, EEF2, EFCAB5, EFEMP2, EFNA1, EFNA3, EFNA4, EFNA4-EFNA3, EFNA5, EFR3B, EHBP1, EIF2B5, EIF2S2, EIF3L, EIF4G1, EIF5A2, EIF5AL1, ELAVL4, ELF5, ELL3, EML2, ENO3, ENO4, ENTPD6, EP300, EPB41L4B, EPHA3, EPHB1, EPHB2, ERAP1, ERBB3, ERBB4, ERC2, ERI1, ERICH3, ERP44, ESRP1, ESRRA, ETS2, ETV5, EVI5, EXOG, EXOSC10, EXT1, F2, FAF1, FAIM2, FAM114A2, FAM117A, FAM120A, FAM120AOS, FAM131A, FAM167A, FAM180B, FAM216A, FAM219B, FAM53C, FANCE, FASN, FBF1, FBRSL1, FBXL17, FBXL18, FBXL19, FBXO36, FCSK, FDFT1, FDX2, FERMT3, FEZ2, FGF19, FGF21, FGFR4, FGL2, FHIT, FIBCD1, FIBP, FIGN, FIMP1, FKBP2, FKBP5, FLT3, FNBP4, FNDC5, FNIP1, FOSL1, FOXO3, FOXP2, FPGT-TNNI3K, FRAT1, FRAT2, FRMD5, FRS3, FSBP, FSTL5, FTO, FTSJ3, FUS, FUT1, FUT2, FXR1, FYCO1, GAB2, GABPB2, GABRB3, GADD45G, GALC, GALK1, GALNT10, GALNT16, GALNT4, GALNTL6, GATA4, GATAD2A, GATD1, GBE1, GBGT1, GCAT, GCNT4, GDPD3, GFI1, GGT7, GID8, GINS1, GIP, GIPC2, GIPR, GIT1, GLB1L, GLMN, GLP2R, GLS2, GLT8D1, GLTP, GLYCTK, GLYR1, GMIP, GMPPB, GNAI3, GNAT1, GNAT2, GNB1, GNGT1, GNL3, GOLGA2, GOLGA3, GON4L, GP1BA, GPBP1L1, GPN3, GPR137, GPR139, GPR149, GPR52, GPR61, GPRC5B, GPX1, GRAMD2A, GRB14, GRIA1, GRID1, GRIK5, GRIN3A, GRM2, GRM3, GRM4, GRP, GSAP, GSDMA, GSK3B, GTF3A, H1-0, H1-1, H1-2, H1-3, H1-4, H1-6, H2AC1, H2AC6, H2BC1, H2BC11, H2BC4, H2BC5, H4C3, HACD2, HAPLN4, HARBI1, HAS3, HBEGF, HCAR1, HCAR2, HCN4, HCRTR1, HEG1, HEMK1, HEY2, HFE, HHLA2, HIGD2B, HIP1, HIRIP3, HIVEP1, HIVEP2, HIVEP3, HMBS, HMGA1, HMGCR, HMGN1, HNF4G, HNRNPA1, HOOK2, HOXA1, HOXA13, HOXA2, HOXA3, HOXA5, HOXA6, HOXA7, HOXA9, HOXB1, HOXB3, HOXB5, HOXB6, HOXB7, HP, HPCA, HPR, HRC, HROB, HS6ST3, HSD17B12, HSD17B14, HSD3B7, HSPD1, HSPE1, HSPE1-MOB4, HTR1D, HTR1F, HTR3D, HVCN1, HYAL1, HYAL3, HYDIN, HYOU1, HYPK, ICA1L, ICAM1, ICAM3, ICAM4, ICAM5, IFNAR2, IFNAR2-IL10RB, IFRD2, IFT38, IFT57, IFT81, IGF1R, IGF2BP1, IGHMBP2, IGLON5, IGSF9B, IKZF4, IL10RB, IL12RB1, IL20RB, IL27, IL3, IL31, IL34, ILRUN, INCA1, INKA1, INKA2, INO80E, INPP4B, INTS12, INVS, IP6K1, IP6K3, IPO9, IQCH, IQCK, IQSEC1, ISCA1, ISL1, ITCH, ITGAL, ITGAM, ITGAX, ITIH1, ITIH3, ITIH4, ITPR3, ITSN1, IZUMO1, JADE2, JAK1, JAKMIP3, JAZF1, JMJD1C, JMJD7, JMJD7-PLA2G4B, KANSL1, KAT7, KAT8, KBTBD4, KCNB2, KCND3, KCNG3, KCNH2, KCNH6, KCNIP4, KCNJ11, KCNJ12, KCNK3, KCNK4, KCNMA1, KCNN3, KCNQ5, KCTD13, KCTD15, KCTD8, KDM1A, KDM3A, KDM3B, KDM4C, KHDC1L, KHDC4, KIF1C, KIF3B, KIT, KLC1, KLF1, KLF16, KLF3, KLF7, KLHL21, KLHL26, KLHL27, KLHL32, KMT2D, KNOP1, KNTC1, KPNA2, KRT31, KRT33A, KRT36, KRT37, KRT38, KRTAP16-1, KRTAP17-1, KRTAP29-1, KRTAP4-5, KRTAP4-6, KRTAP4-7, KRTAP4-8, KRTAP9-3, KRTAP9-4, KRTAP9-8, KRTAP9-9, KRTCAP2, KSR2, L1TD1, L3MBTL2, L3MBTL3, LACTBL1, LAMTOR4, LAT, LCTL, LDB2, LDHAL6B, LEMD2, LEO1, LEPROT, LGR4, LGSN, LIMD1, LIMD2, LIN7B, LIN7C, LINGO1, LINGO2, LKAAEAR1, LMNA, LMO7, LMOD1, LMTK1, LMX1B, LONRF2, LOXL1, LOXL4, LRFN2, LRMDA, LRP1B, LRP4, LRRC1, LRRC2, LRRC25, LRRC37A, LRRC43, LRRC53, LRRC66, LSAMP, LTBP3, LTF, LTO1, LUZP1, LYRM2, LYSMD2, LYZL4, LZTFL1, MACF1, MACROD1, MACROD2, MAD1L1, MADD, MAGI2, MAK16, MAML3, MAMSTR, MAN1A1, MANBA, MANF, MAP1A, MAP2K1, MAP2K2, MAP2K3, MAP2K5, MAP3K3, MAP4, MAP6D1, MAPDA, MAPK6, MAPKAPK3, MAPT, MARK3, MARS2, MASP2, MAST1, MAST2, MAST3, MAST4, MAU2, MAZ, MBD2, MBLAC1, MC4R, MCC, MDFIC, MDGA2, MDK, MED20, MED23, MED24, MEF2C, MEF2D, METAP1D, MFAP1, MFAP2, MFAP3, MFHAS1, MGA, MICALL1, MIGA1, MINK1, MIP, MLIP, MLLT10, MLLT11, MLN, MLXIP, MMAB, MOB4, MON1A, MPPED2, MPV17L2, MRAS, MRGPRD, MRPL28, MRPL38, MRPS14, MSI2, MSL2, MSRA, MST1, MST1R, MTA3, MTCH2, MTIF3, MTMR9, MTOR, MTSS2, MTX1, MUC1, MUC4, MUS81, MUSTN1, MVK, MVP, MYBPC3, MYBPHL, MYDGF, MYH15, MYL11, MYO1E, MYO9A, N4BP2L1, N4BP2L2, NAA80, NADK, NAPSA, NARS2, NASP, NAV1, NBEAL1, NCAM1, NCAN, NCK1, NCKAP5L, NCOA1, NCOA6, NCOR1, NCR3LG1, NDUFA13, NDUFS3, NECTIN2, NEGR1, NEIL2, NEK4, NEK6, NEXN, NFAM1, NFAT5, NFATC2IP, NFE2L1, NFIL3, NFKBIZ, NFU1, NHERF2, NHSL3, NICN1, NIM1K, NINL, NKAIN2, NKAPL, NKX2-4, NLGN1, NMT1, NOB1, NOS3, NPAS1, NPC1, NPW, NPY, NQO1, NR1H2, NR1H3, NR1I2, NRAS, NRBF2, NREP, NRG1, NRXN1, NRXN2, NRXN3, NSF, NSFL1C, NSRP1, NSUN3, NT5C2, NT5DC2, NTAN1, NTHL1, NTM, NTNG1, NTRK2, NUCB1, NUCKS1, NUDT21, NUDT22, NUDT3, NUP160, NUP210, NUP88, NUPR1, NXPE3, OARD1, OAS1, OAS2, OAS3, OBP2B, OGFOD1, OLA1, OLFM4, ONECUT1, OPCML, OPRL1, OPRM1, ORAI3, OTUD4, OTUD7A, P2RX4, PA2G4, PABPC4, PACRG, PACS1, PACSIN1, PAM, PANK4, PARD3, PARD3B, PARL, PARP6, PATJ, PAX2, PAX5, PBRM1, PBX4, PBXIP1, PCCB, PCDH17, PCDH7, PCDH9, PCED1A, PCGF5, PCNP, PCSK1, PCSK2, PDAP1, PDE1C, PDE4B, PDE4C, PDE4D, PDIA2, PDIA3, PDILT, PDS5B, PDXDC1, PDZK1IP1, PDZRN4, PEF1, PEPD, PFDN1, PFDN6, PFN1, PGAP6, PGPEP1, PHACTR1, PHC2, PHF13, PHF2, PHF7, PHTF2, PI4K2B, PIAS4, PIDD1, PIGF, PIGL, PIGU, PIK3C3, PIK3R2, PIK3R3, PINX1, PJA2, PKHD1, PKM, PKP4, PLA2G4B, PLAGL2, PLCB1, PLCB4, PLCD3, PLCD4, PLCH2, PLCL1, PLEKHA4, PLEKHA5, PLEKHM1, PMEL, PMFBP1, PMVK, PNPLA2, PNPO, POC1B, POC1B-GALNT4, POC5, POFUT1, POFUT3, POLK, POLR1F, POLR2L, POMC, POU2F1, POU2F2, POU3F3, POU6F2, PPARD, PPARG, PPFIA3, PPIP5K1, PPL, PPM1K, PPM1M, PPP1CB, PPP1R13B, PPP1R14B, PPP1R15A, PPP1R3A, PPP1R3B, PPP2R3A, PPP2R5C, PPP3CA, PPP4C, PPRC1, PPTC7, PRC1, PRDX5, PREPL, PREX1, PRIMA1, PRKAG1, PRKD1, PRKG1, PRKN, PRMT6, PRMT7, PRORP, PROS1, PRPF3, PRPH2, PRR13, PRR15L, PRRC2C, PRRT2, PRSS36, PRSS53, PRSS55, PRSS8, PRUNE1, PRXL2B, PSIP1, PSMA5, PSMA6, PSMB7, PSMC3, PSMC5, PSMC6, PSMD2, PSMD3, PSMD9, PSMG1, PTBP2, PTCD1, PTGFR, PTK2B, PTP4A1, PTPN11, PTPN7, PTPRA, PTPRD, PTPRG, PTPRN, PTRHD1, PURG, PYCARD, PYDC1, PYGB, PYGO2, QPCTL, R3HCC1L, RAB1B, RAB27B, RAB29, RAB3A, RAB5B, RABEP1, RABEP2, RAC1, RAD52, RAD54B, RAD54L2, RAD9B, RALY, RALYL, RANBP1, RANBP17, RAP2A, RAPGEF6, RAPH1, RAPSN, RASA1, RASA2, RASGRF1, RASIP1, RASSF1, RAVER1, RBBP6, RBFOX1, RBM19, RBM5, RBM6, RBMS1, RBMS2, RC3H1, RCAN2, RCN1, RCVRN, REEP3, REEP5, RELN, RERE, RESP18, RETNLB, REXO1, RFT1, RFTN2, RGL2, RGS17, RGS19, RHEBL1, RHOA, RHOQ, RIMS4, RIOK3, RIPOR2, RIT1, RIT2, RMC1, RMDN1, RNF103, RNF103-CHMP3, RNF122, RNF123, RNF167, RNF19B, RNF25, ROBO1, ROBO2, ROGDI, RORA, RP1L1, RPAIN, RPAP2, RPGRIP1L, RPH3A, RPL10A, RPL10L, RPL22L1, RPL24, RPL4, RPL41, RPL5, RPLP2, RPP25, RPRD2, RPS10, RPS10-NUDT3, RPS26, RPS6KA5, RPTOR, RRN3, RSRC1, RSRC2, RSU1, RTBDN, RTN4, RTN4RL1, RTP3, RUSC1, RXFP4, S100PBP, S1PR5, SACM1L, SAE1, SALL3, SBK1, SCAMP1, SCAMP2, SCAMP4, SCG3, SCGN, SCN1A, SCN2A, SCRN2, SCYL1, SDCCAG8, SDHB, SDK1, SEC16B, SEMA3F, SEMA6C, SEMA6D, SENP7, SENP8, SEPSECS, SEPTIN12, SERF2, SERPINC1, SETBP1, SETD1A, SETD5, SEZ6L2, SF3B1, SFMBT1, SFTPA1, SFTPA2, SFXN2, SGCB, SGCZ, SGF29, SGSM3, SH2B1, SH3GL1, SH3RF3, SH3YL1, SHISA4, SHISAL2B, SHTN1, SIDT2, SIGLECL1, SIK3, SIM1, SKAP1, SKIDA1, SKOR1, SKOR2, SLA2, SLC10A7, SLC14A2, SLC17A1, SLC17A2, SLC17A3, SLC17A4, SLC22A12, SLC22A3, SLC22A31, SLC24A3, SLC25A11, SLC25A12, SLC25A13, SLC25A22, SLC25A26, SLC25A37, SLC27A4, SLC2A2, SLC2A6, SLC35B1, SLC35D4, SLC35F6, SLC35G2, SLC35G5, SLC39A13, SLC39A8, SLC3A1, SLC41A1, SLC4A1, SLC4A10, SLC50A1, SLC68A1, SLC6A20, SLC6A4, SLC7A13, SLC7A6, SLC7A6OS, SLC9B1, SLC9B2, SLF2, SLIT2, SLITRK6, SLTM, SLX4, SMARCA4, SMARCAD1, SMARCC1, SMARCD2, SMCO4, SMG6, SMIM22, SMIM29, SMPD3, SNAPC5, SNF8, SNRPC, SNRPD2, SNTG2, SNX11, SNX19, SOCS5, SORT1, SOX11, SOX5, SOX7, SP1, SP4, SPAG7, SPATA18, SPATA19, SPATA31H1, SPCS1, SPDEF, SPDYA, SPHKAP, SPI1, SPNS1, SPPL2C, SPRY4, SPRYD4, SREBF2, SREK1IP1, SRGAP3, SRM, SRP19, SRR, SSBP2, SSBP3, SSH2, SSR2, ST3GAL2, STAB1, STAG1, STH, STIMATE, STIMATE-MUSTN1, STK16, STK24, STK32C, STK33, STK35, STK36, STOML1, STON1-GTF2A1L, STRADA, STRC, STX19, STX1B, STX4, STYX, STYXL1, SUFU, SUGP1, SULT1A1, SULT1A2, SUOX, SURF4, SURF6, SWI5, SYMPK, SYPL2, SYT11, SYT14, SYT4, TAC4, TACO1, TAF11, TAF6, TAL1, TANGO2, TAOK2, TARDBP, TARS2, TAS1R1, TBC1D10B, TBX15, TBX6, TCEA2, TCF20, TCF7L2, TCP11, TCTA, TCTN1, TEAD3, TENM2, TEX10, TEX264, TEX29, TEX46, TFAP2B, TGFBRAP1, TGM7, TH, THAP3, THBS3, THSD7B, THUMPD3, TIPE1, TIPIN, TLCD3B, TLE1, TLR9, TLX3, TM6SF2, TMEM126A, TMEM126B, TMEM151A, TMEM160, TMEM161B, TMEM163, TMEM18, TMEM184B, TMEM196, TMEM219, TMEM52, TMEM54, TMEM60, TMEM69, TMOD2, TMOD3, TMPRSS2, TMUB2, TNFRSF14, TNKS, TNNI3K, TNRC6A, TNRC6B, TOMM40, TP53BP1, TP53INP2, TRAF3, TRAIP, TRAP1, TREM2, TRIM35, TRIM38, TRIM46, TRIM47, TRIM65, TRIM66, TRIM72, TRIM8, TRIOBP, TRIP12, TRMT10C, TRMT112, TRMT2A, TRMT61A, TRMT61B, TRPM3, TRPS1, TRPT1, TRUB2, TSC2, TSKU, TSNARE1, TSPAN4, TSR1, TSSK6, TTC19, TTC34, TTI2, TTLL4, TTLL6, TUBA4A, TUBGCP4, TUFM, TULP1, TULP2, TUSC3, TUT7, TWF2, TYK2, UBA7, UBAP2, UBASH3B, UBE2D3, UBE2R2, UBE2W, UBE2Z, UBN1, UBQLN4, UBR2, UBTF, UBXN6, UBXN7, UGGT2, ULK3, ULK4, UMOD, UNC13D, UNC5C, UNC79, UNK, UPK3B, UQCC2, UQCC5, URM1, USP35, USP37, USP38, UTRN, VAX1, VCL, VEGFA, VEGFB, VEPH1, VGF, VGLL4, VIL1, VIRMA, VKORC1, VPS11, VPS16, VPS29, VPS33A, VPS33B, VPS35L, VSX1, WARS2, WBP1L, WBP2, WDPCP, WDR12, WDR76, WDR82, WNK1, WNT3, WRN, WWP1, WWP2, XCR1, XKR6, XRCC3, XXYLT1, XYLB, YARS1, YEATS2, YEATS4, YJEFN3, YME1L1, YPEL3, YWHAZ, ZBED8L, ZBTB10, ZBTB11, ZBTB20, ZBTB35, ZBTB37, ZBTB38, ZBTB48, ZBTB7A, ZBTB7B, ZBTB7C, ZC3H10, ZC3H4, ZC3HAV1, ZCCHC4, ZCCHC7, ZCCHC8, ZDBF2, ZDHHC21, ZDHHC8, ZFHX3, ZFP64, ZFYVE21, ZKSCAN1, ZKSCAN4, ZKSCAN5, ZMIZ2, ZNF101, ZNF12, ZNF14, ZNF142, ZNF165, ZNF3, ZNF322, ZNF366, ZNF394, ZNF526, ZNF536, ZNF605, ZNF646, ZNF654, ZNF655, ZNF664, ZNF668, ZNF689, ZNF747, ZNF768, ZNF789, ZNF839, ZNFX1, ZSCAN29, ZSCAN31, ZSCAN9, ZSWIM6, ZSWIM7, ZWILCH, ZZZ3

Column: Table_1.xlsx-Supplementary_Table_4-Unnamed_2
Genes (1724): A3GALT2, AARS1, ABCB6, ABCE1, ABCG2, ABHD12, ABHD17A, ABHD17C, ABI2, ABT1, ABTB2, ACAP2, ACMSD, ACP1, ACP2, ACSF3, ACSL6, ACVR2B, ADAM10, ADAM15, ADAMTS13, ADARB1, ADCY3, ADCY5, ADCY6, ADCY9, ADGRB2, ADGRB3, ADGRL2, ADK, ADORA2B, ADPGK, ADSL, AGAP1, AGBL2, AGBL4, AK5, AKAP6, AKR1A1, AKT3, ALDOA, ALKAL2, ALKBH3, ALPK1, AMBRA1, AMHR2, AMIGO2, AMIGO3, AMN, AMPD2, AMT, ANAPC4, ANGPTL7, ANKDD1B, ANKLE2, ANKRD13B, ANKRD26, ANKRD28, ANKRD29, ANKRD31, ANKRD54, ANKRD6, ANKS1A, ANKS1B, ANKS6, ANKZF1, ANTXR2, AP1S1, AP3B1, AP3M1, APC, APEH, API5, APOBEC2, APOBR, APOC1, APOE, ARAP1, ARFGAP2, ARFGEF2, ARG1, ARHGAP1, ARHGAP15, ARHGAP19, ARHGAP27, ARHGDIG, ARHGEF2, ARHGEF26, ARHGEF28, ARHGEF7, ARL13B, ARL14EP, ARL17B, ARL3, ARL8A, ARPC1A, ARPC1B, ARPC3, ARPP21, AS3MT, ASB16, ASCC3, ASIC2, ASPHD1, ASTN2, ASXL3, ATG13, ATG9A, ATP13A2, ATP1A3, ATP2A1, ATP2A2, ATP5MC1, ATP5MF, ATP5MF-PTCD1, ATP5PO, ATP6V1E2, ATP8B3, ATXN2L, ATXN7L2, ATXN7L3, AUTS2, AVL9, AXIN1, B3GNT4, BACE2, BAD, BAG5, BAIAP2, BAK1, BANK1, BBS2, BBS4, BBX, BCDIN3D, BCKDK, BCL11A, BCL11B, BCL2, BCL2L13, BCL7A, BCL7C, BCS1L, BDNF, BEND5, BEND6, BLK, BLTP3A, BMAL1, BMP8A, BMPR1B, BNC2, BNIPL, BOLL, BORCS7, BPTF, BRINP3, BRWD1, BSN, BTBD2, BTBD7, BTBD9, BTD, BTN2A1, BTN2A2, BTN3A1, BTN3A2, BTN3A3, BTRC, BUD31, BYSL, C11orf96, C12orf42, C17orf107, C17orf58, C19orf73, C1QTNF4, C1orf146, C1orf56, C3orf18, C3orf38, C8orf74, CACFD1, CACNA1C, CACNA1D, CACNB3, CACYBP, CADM1, CADM2, CADPS, CADPS2, CALB2, CALCOCO2, CALCR, CALML6, CALN1, CAMKK2, CAMKMT, CAMKV, CAMTA1, CAMTA2, CARF, CAST, CAT, CATSPERZ, CBX1, CBX4, CBX5, CCDC17, CCDC171, CCDC34, CCDC39, CCDC47, CCDC57, CCDC68, CCDC85B, CCDC92, CCK, CCND1, CCND3, CCNE1, CCNH, CCNL1, CCNT2, CCR1, CCR2, CCR3, CCR5, CCR9, CCRL2, CCSER1, CD151, CD19, CD2BP2, CDC25C, CDC42SE1, CDC42SE2, CDH13, CDH15, CDH22, CDH7, CDHR4, CDIPT, CDK2, CDKAL1, CELA2B, CELF1, CEND1, CENPE, CENPO, CEP120, CEP170, CEP97, CERT1, CFAP74, CGGBP1, CHADL, CHAF1A, CHDH, CHFR, CHID1, CHMP3, CHP2, CHRNE, CHST10, CIART, CILP2, CIP2A, CISD2, CISH, CKAP5, CKB, CKMT1A, CKMT1B, CLDN11, CLDN23, CLIP1, CLN3, CLVS1, CMIP, CMTR2, CNGB3, CNIH2, CNNM2, CNOT9, CNPY4, CNTNAP2, COA8, COBLL1, COL16A1, COMMD10, COPZ2, COQ10B, COQ4, CORO1A, CORO6, COX5A, COX8C, CPEB4, CPLX3, CPNE3, CPNE4, CPSF4, CPSF6, CRACR2B, CRB1, CRB2, CREBZF, CRHR1, CRIM1, CRIPT, CROCC, CRTAC1, CRTC1, CSDE1, CSE1L, CSF2, CSF3, CSH2, CSMD1, CSMD2, CSNK1G2, CSPG5, CSRNP3, CTBP2, CTDSP1, CTF1, CTNNA2, CTNNB1, CTSW, CWC27, CWH43, CXCR6, CXXC5, CYB561D1, CYBRD1, CYP17A1, CYP1A1, CYP20A1, CYP27A1, DAB1, DAG1, DAGLB, DCAF1, DCAF12, DCAF4, DCAF7, DCAKD, DCC, DCP1B, DCST1, DCST2, DCUN1D4, DDB2, DDC, DDN, DDX19A, DDX19B, DDX23, DDX27, DDX42, DEDD2, DEFB112, DEFB134, DEFB135, DEFB136, DENND1A, DERL2, DGKG, DGKI, DGKZ, DGLUCY, DHFR2, DHH, DHODH, DHRS11, DHX30, DHX33, DHX36, DIABLO, DIDO1, DIPK1A, DIS3L, DLG2, DMRTA2, DMXL2, DNAH10, DNAJB2, DNAJB4, DNAJC1, DNAJC11, DNAJC16, DNAJC19, DNAJC27, DNAJC4, DNALI1, DNASE1, DNASE2, DNER, DNM1, DNM2, DNMT3A, DOC2A, DOCK3, DPF3, DPH6, DPM3, DPP9, DPY19L1, DPYD, DPYSL4, DSCAM, DUSP26, DUSP6, DYNC1I2, DZIP3, EBF1, EBF2, ECE2, ECM1, EDNRB, EEF1A2, EEF2, EFCAB5, EFEMP2, EFNA1, EFNA3, EFNA4, EFNA5, EFR3B, EHBP1, EIF2B5, EIF2S2, EIF3L, EIF4G1, EIF5A2, EIF5AL1, ELAVL4, ELF5, ELL3, EML2, ENO3, ENO4, ENTPD6, EP300, EPB41L4B, EPHA3, EPHB1, EPHB2, ERAP1, ERBB3, ERBB4, ERC2, ERI1, ERICH3, ERP44, ESRP1, ESRRA, ETS2, ETV5, EVI5, EXOG, EXOSC10, EXT1, F2, FAF1, FAIM2, FAM114A2, FAM117A, FAM120A, FAM120AOS, FAM131A, FAM167A, FAM180B, FAM216A, FAM219B, FAM53C, FANCE, FASN, FBF1, FBRSL1, FBXL17, FBXL18, FBXL19, FBXO36, FCSK, FDFT1, FDX2, FERMT3, FEZ2, FGF19, FGF21, FGFR4, FGL2, FHIT, FIBCD1, FIBP, FIGN, FIMP1, FKBP2, FKBP5, FLT3, FNBP4, FNDC5, FNIP1, FOSL1, FOXO3, FOXP2, FPGT-TNNI3K, FRAT1, FRAT2, FRMD5, FRS3, FSBP, FSTL5, FTO, FTSJ3, FUS, FUT1, FUT2, FXR1, FYCO1, GAB2, GABPB2, GABRB3, GADD45G, GALC, GALK1, GALNT10, GALNT16, GALNT4, GALNTL6, GATA4, GATAD2A, GATD1, GBE1, GBGT1, GCAT, GCNT4, GDPD3, GFI1, GGNBP2, GGT7, GID8, GINS1, GIP, GIPC2, GIPR, GIT1, GLB1L, GLMN, GLP2R, GLS2, GLT8D1, GLTP, GLYCTK, GLYR1, GMIP, GMPPB, GNAI3, GNAT1, GNAT2, GNB1, GNGT1, GNL3, GOLGA2, GOLGA3, GON4L, GP1BA, GPBP1L1, GPN3, GPR137, GPR139, GPR149, GPR52, GPR61, GPRC5B, GPX1, GRAMD2A, GRB14, GRIA1, GRID1, GRIK5, GRIN3A, GRM2, GRM3, GRM4, GRP, GSAP, GSDMA, GSK3B, GTF2I, GTF3A, H1-0, H1-1, H1-2, H1-3, H1-4, H1-6, H2AC1, H2AC4, H2AC6, H2BC1, H2BC11, H2BC5, H3C1, H3C2, H3C3, H4C1, H4C2, H4C3, HACD2, HAPLN4, HARBI1, HAS3, HBEGF, HCAR1, HCAR2, HCN4, HCRTR1, HEG1, HEMK1, HEY2, HFE, HHLA2, HIGD2B, HIP1, HIRIP3, HIVEP1, HIVEP2, HIVEP3, HMBS, HMGA1, HMGCR, HMGN1, HNF4G, HNRNPA1, HOOK2, HOXA1, HOXA13, HOXA2, HOXA3, HOXA5, HOXA6, HOXA7, HOXA9, HOXB1, HOXB3, HOXB5, HOXB6, HOXB7, HP, HPCA, HPR, HRC, HROB, HS6ST3, HSD17B12, HSD17B14, HSD3B7, HSPD1, HSPE1, HSPE1-MOB4, HTR1D, HTR1F, HTR3D, HVCN1, HYAL1, HYAL3, HYDIN, HYOU1, HYPK, ICA1L, ICAM1, ICAM3, ICAM4, ICAM5, IFNAR2, IFRD2, IFT38, IFT57, IFT81, IGF1R, IGF2BP1, IGHMBP2, IGLON5, IGSF9B, IKZF4, IL10RB, IL12RB1, IL20RB, IL27, IL3, IL31, IL34, ILRUN, INCA1, INKA1, INKA2, INO80E, INPP4B, INTS12, INVS, IP6K1, IP6K3, IPO9, IQCH, IQCK, IQSEC1, ISCA1, ISL1, ITCH, ITGAL, ITGAM, ITGAX, ITIH1, ITIH3, ITIH4, ITPR3, ITSN1, IZUMO1, JADE2, JAK1, JAKMIP3, JAZF1, JMJD1C, JMJD7, JMJD7-PLA2G4B, KANSL1, KAT7, KAT8, KBTBD4, KCNB2, KCND3, KCNG3, KCNH2, KCNH6, KCNIP4, KCNJ11, KCNJ12, KCNK3, KCNK4, KCNMA1, KCNN3, KCNQ5, KCTD13, KCTD15, KCTD8, KDM1A, KDM3A, KDM3B, KDM4C, KHDC1L, KHDC4, KIF1C, KIF3B, KIT, KLC1, KLF1, KLF16, KLF3, KLF7, KLHL21, KLHL26, KLHL27, KLHL32, KMT2D, KNOP1, KNTC1, KPNA2, KRT31, KRT33A, KRT36, KRT37, KRT38, KRTAP16-1, KRTAP17-1, KRTAP29-1, KRTAP4-5, KRTAP4-6, KRTAP4-7, KRTAP4-8, KRTAP9-3, KRTAP9-4, KRTAP9-8, KRTAP9-9, KRTCAP2, KSR2, L1TD1, L3MBTL2, L3MBTL3, LACTBL1, LAMTOR4, LAT, LCTL, LDB2, LDHAL6B, LEMD2, LEO1, LEPROT, LGR4, LGSN, LIMD1, LIMD2, LIN7B, LIN7C, LINGO1, LINGO2, LKAAEAR1, LMNA, LMO7, LMOD1, LMTK1, LMX1B, LONRF2, LOXL1, LOXL4, LRFN2, LRMDA, LRP1B, LRP4, LRRC1, LRRC2, LRRC25, LRRC37A, LRRC43, LRRC53, LRRC66, LSAMP, LTBP3, LTF, LTO1, LUZP1, LYRM2, LYSMD2, LYZL4, LZTFL1, MACF1, MACROD1, MACROD2, MAD1L1, MADD, MAGI2, MAK16, MAML3, MAMSTR, MAN1A1, MANBA, MANF, MAP1A, MAP2K1, MAP2K2, MAP2K3, MAP2K5, MAP3K3, MAP4, MAP6D1, MAPDA, MAPK6, MAPKAPK3, MAPT, MARK3, MARS2, MASP2, MAST1, MAST2, MAST3, MAST4, MAU2, MAZ, MBD2, MBLAC1, MC4R, MCC, MDFIC, MDGA2, MDK, MED20, MED23, MED24, MEF2C, MEF2D, METAP1D, MFAP1, MFAP2, MFAP3, MFHAS1, MGA, MICALL1, MIGA1, MINK1, MIP, MLIP, MLLT10, MLLT11, MLN, MLXIP, MMAB, MOB4, MON1A, MPPED2, MPV17L2, MRAS, MRGPRD, MRM1, MRPL28, MRPL38, MRPS14, MRPS21, MSI2, MSL2, MSRA, MST1, MST1R, MTA3, MTCH2, MTIF3, MTMR9, MTOR, MTSS2, MTX1, MUC1, MUC4, MUS81, MUSTN1, MVK, MVP, MYBPC3, MYBPHL, MYDGF, MYH15, MYL11, MYO19, MYO1E, MYO9A, N4BP2L1, N4BP2L2, NADK, NAPSA, NARS2, NASP, NATD1, NAV1, NBEAL1, NCAM1, NCAN, NCK1, NCKAP5L, NCOA1, NCOA6, NCOR1, NCR3LG1, NDUFA13, NDUFS3, NECTIN2, NEGR1, NEIL2, NEK4, NEK6, NEXN, NFAM1, NFAT5, NFATC2IP, NFE2L1, NFIL3, NFKBIZ, NFU1, NHERF2, NHSL3, NICN1, NIM1K, NINL, NKAIN2, NKAPL, NKX2-4, NLGN1, NMT1, NOB1, NOL12, NOS3, NPAS1, NPC1, NPW, NPY, NQO1, NR1H2, NR1H3, NR1I2, NRAS, NRBF2, NREP, NRG1, NRXN1, NRXN2, NRXN3, NSF, NSFL1C, NSRP1, NSUN3, NT5C2, NT5DC2, NTAN1, NTHL1, NTM, NTNG1, NTRK2, NUCB1, NUCKS1, NUDT21, NUDT22, NUDT3, NUP160, NUP210, NUP88, NUPR1, NXPE3, OARD1, OAS1, OAS2, OAS3, OBP2B, OGFOD1, OLA1, OLFM4, ONECUT1, OPCML, OPRL1, OPRM1, ORAI3, OTUD4, OTUD7A, P2RX4, PA2G4, PABPC4, PACRG, PACS1, PACSIN1, PAGR1, PAM, PANK4, PARD3, PARD3B, PARL, PARP6, PATJ, PAX2, PAX5, PBRM1, PBX4, PBXIP1, PCCB, PCDH17, PCDH7, PCDH9, PCED1A, PCGF5, PCNP, PCSK1, PCSK2, PDAP1, PDE1C, PDE4B, PDE4C, PDE4D, PDIA2, PDIA3, PDILT, PDS5B, PDXDC1, PDZK1IP1, PDZRN4, PEF1, PEPD, PFDN1, PFDN6, PFN1, PGAP6, PGPEP1, PHACTR1, PHC2, PHF13, PHF2, PHF7, PHTF2, PI4K2B, PIAS4, PIDD1, PIGF, PIGL, PIGU, PIGW, PIK3C3, PIK3R2, PIK3R3, PINX1, PJA2, PKHD1, PKM, PKP4, PLA2G4B, PLAGL2, PLCB1, PLCB4, PLCD3, PLCD4, PLCH2, PLCL1, PLEKHA4, PLEKHA5, PLEKHM1, PMEL, PMFBP1, PMVK, PNPLA2, PNPO, POC1B, POC1B-GALNT4, POC5, POFUT1, POFUT3, POLK, POLR1F, POLR2L, POM121C, POMC, POU2F1, POU2F2, POU3F3, POU6F2, PPARD, PPARG, PPFIA3, PPIP5K1, PPL, PPM1K, PPM1M, PPP1CB, PPP1R13B, PPP1R14B, PPP1R15A, PPP1R3A, PPP1R3B, PPP2R3A, PPP2R5C, PPP3CA, PPP4C, PPRC1, PPTC7, PRAG1, PRC1, PRDX5, PREPL, PREX1, PRIMA1, PRKAG1, PRKD1, PRKG1, PRKN, PRMT6, PRMT7, PRORP, PROS1, PRPF3, PRPH2, PRR13, PRR15L, PRRC2C, PRRT2, PRSS36, PRSS53, PRSS55, PRSS8, PRUNE1, PRXL2B, PSIP1, PSMA5, PSMA6, PSMB7, PSMC3, PSMC5, PSMC6, PSMD2, PSMD3, PSMD9, PSMG1, PTBP2, PTCD1, PTGFR, PTK2B, PTP4A1, PTPN11, PTPN7, PTPRA, PTPRD, PTPRG, PTPRN, PTRHD1, PURG, PYCARD, PYDC1, PYGB, PYGO2, QPCTL, R3HCC1L, RAB1B, RAB27B, RAB29, RAB3A, RAB5B, RABEP1, RABEP2, RAC1, RAD52, RAD54B, RAD54L2, RAD9B, RALY, RALYL, RANBP1, RANBP17, RAP2A, RAPGEF6, RAPH1, RAPSN, RASA1, RASA2, RASGRF1, RASIP1, RASSF1, RAVER1, RBBP6, RBFOX1, RBM15B, RBM19, RBM5, RBM6, RBMS1, RBMS2, RC3H1, RCAN2, RCN1, RCVRN, REEP3, REEP5, RELN, RERE, RESP18, RETNLB, REXO1, RFLNA, RFT1, RFTN2, RGL2, RGS17, RGS19, RHEBL1, RHOA, RHOQ, RIMS4, RIOK3, RIPOR2, RIT1, RIT2, RMC1, RMDN1, RNF103, RNF103-CHMP3, RNF122, RNF123, RNF167, RNF19B, RNF25, ROBO1, ROBO2, ROGDI, RORA, RP1L1, RPAIN, RPAP2, RPGRIP1L, RPH3A, RPL10A, RPL10L, RPL22L1, RPL24, RPL4, RPL41, RPL5, RPLP2, RPP25, RPRD2, RPS10, RPS10-NUDT3, RPS26, RPS6KA5, RPTOR, RRN3, RSRC1, RSRC2, RSU1, RTBDN, RTN4, RTN4RL1, RTP3, RUSC1, RXFP4, S100PBP, S1PR5, SACM1L, SAE1, SALL3, SBK1, SCAMP1, SCAMP2, SCAMP4, SCG3, SCGN, SCN1A, SCN2A, SCRN2, SCYL1, SDCCAG8, SDHB, SDK1, SEC16B, SEMA3F, SEMA6C, SEMA6D, SENP7, SENP8, SEPSECS, SEPTIN12, SERF2, SERPINC1, SETBP1, SETD1A, SETD5, SEZ6L2, SF3B1, SFMBT1, SFTPA1, SFTPA2, SFXN2, SGCB, SGCZ, SGF29, SGSM3, SH2B1, SH3GL1, SH3RF3, SH3YL1, SHISA4, SHISAL2B, SHTN1, SIDT2, SIGLECL1, SIK3, SIM1, SKAP1, SKIDA1, SKOR1, SKOR2, SLA2, SLC10A7, SLC14A2, SLC17A1, SLC17A2, SLC17A3, SLC17A4, SLC22A12, SLC22A3, SLC22A31, SLC24A3, SLC25A11, SLC25A12, SLC25A13, SLC25A22, SLC25A26, SLC25A37, SLC27A4, SLC2A2, SLC2A6, SLC35B1, SLC35D4, SLC35F6, SLC35G2, SLC35G5, SLC39A13, SLC39A8, SLC3A1, SLC41A1, SLC4A1, SLC4A10, SLC50A1, SLC68A1, SLC6A20, SLC6A4, SLC7A13, SLC7A6, SLC7A6OS, SLC9B1, SLC9B2, SLF2, SLIT2, SLITRK6, SLTM, SLX4, SMARCA4, SMARCAD1, SMARCC1, SMARCD2, SMCO4, SMG6, SMIM22, SMIM29, SMPD3, SNAPC5, SNF8, SNRPC, SNRPD2, SNTG2, SNX11, SNX19, SOCS5, SORT1, SOX11, SOX5, SOX7, SP1, SP4, SPAG7, SPATA18, SPATA19, SPATA31H1, SPCS1, SPDEF, SPDYA, SPHKAP, SPI1, SPNS1, SPPL2C, SPRY4, SPRYD4, SREBF2, SREK1IP1, SRGAP3, SRM, SRP19, SRR, SSBP2, SSBP3, SSH2, SSR2, ST3GAL2, STAB1, STAG1, STH, STIMATE, STIMATE-MUSTN1, STK16, STK24, STK32C, STK33, STK35, STK36, STOML1, STON1-GTF2A1L, STRADA, STRC, STX19, STX1B, STX4, STYX, STYXL1, SUFU, SUGP1, SULT1A1, SULT1A2, SUOX, SURF4, SURF6, SWI5, SYMPK, SYPL2, SYT11, SYT14, SYT4, TAC4, TACO1, TAF11, TAF6, TAL1, TANGO2, TAOK2, TARDBP, TARS2, TAS1R1, TBC1D10B, TBX15, TBX6, TCEA2, TCF20, TCF7L2, TCP11, TCTA, TCTN1, TEAD3, TENM2, TEX10, TEX264, TEX29, TEX46, TFAP2B, TGFBRAP1, TGM7, TH, THAP3, THBS3, THSD7B, THUMPD3, TIPE1, TIPIN, TLCD3B, TLE1, TLR9, TLX3, TM6SF2, TMEM126A, TMEM126B, TMEM151A, TMEM160, TMEM161B, TMEM163, TMEM18, TMEM184B, TMEM196, TMEM219, TMEM52, TMEM54, TMEM60, TMEM69, TMOD2, TMOD3, TMPRSS2, TMUB2, TNFRSF14, TNKS, TNNI3K, TNRC6A, TNRC6B, TOMM40, TP53BP1, TP53INP2, TRAF3, TRAIP, TRAP1, TREM2, TRIM35, TRIM38, TRIM46, TRIM47, TRIM65, TRIM66, TRIM72, TRIM8, TRIOBP, TRIP12, TRMT10C, TRMT112, TRMT2A, TRMT61A, TRMT61B, TRPM3, TRPS1, TRPT1, TRUB2, TSC2, TSKU, TSNARE1, TSPAN4, TSR1, TSSK6, TTC19, TTC34, TTI2, TTLL4, TTLL6, TUBA4A, TUBGCP4, TUFM, TULP1, TULP2, TUSC3, TUT7, TWF2, TYK2, UBA7, UBAP2, UBASH3B, UBE2D3, UBE2R2, UBE2W, UBE2Z, UBN1, UBQLN4, UBR2, UBTF, UBXN6, UBXN7, UGGT2, ULK3, ULK4, UMOD, UNC13D, UNC5C, UNC79, UNK, UPK3B, UQCC2, UQCC5, URM1, USP35, USP37, USP38, UTRN, VAX1, VCL, VEGFA, VEGFB, VEPH1, VGF, VGLL4, VIL1, VIRMA, VKORC1, VPS11, VPS16, VPS29, VPS33A, VPS33B, VPS35L, VSX1, WARS2, WBP1L, WBP2, WDPCP, WDR12, WDR76, WDR82, WNK1, WNT3, WRN, WWP1, WWP2, XCR1, XKR6, XRCC3, XXYLT1, XYLB, YARS1, YEATS2, YEATS4, YJEFN3, YME1L1, YPEL3, YWHAZ, ZBED8L, ZBTB10, ZBTB11, ZBTB20, ZBTB35, ZBTB37, ZBTB38, ZBTB48, ZBTB7A, ZBTB7B, ZBTB7C, ZC3H10, ZC3H4, ZC3HAV1, ZCCHC4, ZCCHC7, ZCCHC8, ZDBF2, ZDHHC21, ZDHHC8, ZFHX3, ZFP64, ZFYVE21, ZKSCAN1, ZKSCAN4, ZKSCAN5, ZMIZ2, ZNF101, ZNF12, ZNF14, ZNF142, ZNF165, ZNF3, ZNF322, ZNF366, ZNF394, ZNF526, ZNF536, ZNF605, ZNF646, ZNF654, ZNF655, ZNF664, ZNF668, ZNF689, ZNF747, ZNF768, ZNF789, ZNF839, ZNFX1, ZNHIT3, ZSCAN29, ZSCAN31, ZSCAN9, ZSWIM6, ZSWIM7, ZWILCH, ZZZ3
